Paper: PMC3522594
Gene lists read by software from the paper's tables and supplementary files (Rummagene). Names were converted to human gene symbols, whatever the organism studied; row order is not kept.

Column: pone.0051937.s001.xlsx-Whole_gene_list-Unnamed_2
Caption: and 4-OOHCPA (1 µg/ml) exposed limbs using cDNA plate arrays (Table 1, Supplementary data, **Table S1**)  HIF cDNA plate array data.(XLSX)  Click here for additional data file
Genes (20): ACTB ANGPTL3 BCL2 CTSD EP300 EPO HPRT1 IGF2 LEP MMP2 NDRG1 PDGFA PDK1 SAG SERPINE1 SLC2A1 SLC2A3 UCP3 VEGFA VHL
